Gene lists read by software from the paper's tables and supplementary files (Rummagene). Names were converted to human gene symbols, whatever the organism studied; row order is not kept.

Genes (738): MCM4 DUT RANBP1 RPL11 VDAC1 NUDT21 DDX54 MSI2 SLAIN1 PSPC1 PABPC1 RPL8 LMNB1 HSD17B4 SLX9 HIGD1A TRMT10C TRA2A RPS15A FAM50A EIF4G2 DDX6 TRAP1 CSDE1 SHMT2 CPSF2 SDHA RACK1 NPM1 COX6A1 RPL13 LDHA TTN RPSA SRSF3 GNL3 SCAF4 CACYBP ZNF207 RPL23 FIP1L1 CDK2 RPLP0 RPS27 RBMS1 TIMM50 PPP1CB RPS17 PRDX1 SSB TPM3 POM121C XRN2 ZC3H18 H1-10 MAPRE1 MED17 RNH1 KTN1 RPS11 ATP5PD CSE1L ATP5F1A AIFM1 SERPINH1 SRPK1 HNRNPR MYL6 HDLBP RPS15 UBA1 IARS1 MDH2 MTREX H1-3 CSTF2 RPL7 ARL6IP4 SF3B1 ATP5PF PSME3 YARS2 FUBP3 ENO1 RARS1 ACO1 CHERP CCT5 SF3B2 PUS7 RPS18 CKMT1A RBM12 HNRNPH3 COPA RCC2 TUFM H2AC14 CHTOP CLTC LBR ATP5ME RPS20 RSL1D1 SRPK2 UQCRC2 SF3B6 MED10 NCAPD3 MYH10 CLASP1 HCFC1 DDX1 SNRPB THOC2 TARDBP STOML2 SMC1A PABPN1 ACTR2 HNRNPC OAT TMX1 KHSRP HSP90AB1 UQCRC1 TSFM RANGAP1 SRRM2 IGF2BP2 KGD4 NUCLEOLIN RBM33 SRPRB FAU ZNF326 SNRPD3 SRSF5 ZRANB2 ATP1A1 HINT1 NKRF HNRNPF RRP15 MTOR PPIB SLC25A13 RBM14 STRBP RALY HNRNPA1 DNAJC8 MFAP1 H1-4 HSPE1 MRM3 ADAR SRRM1 PRRC2A DHX9 CIRBP DHX30 MRPL14 ZFR MATR3 CPSF1 UBA52 GEMIN6 DHX36 MRPS26 HSPH1 CNP NME1 TMPO RPL27A YLPM1 YTHDF2 RPL12 AIMP2 DYNLRB1 CYFIP2 RPL28 TXLNA SLC25A1 ZC3H4 RPP25L LARS1 AHSA1 MCM7 RPL36A CNBP SFPQ RADX RPL37 PFN1 ATP5PB SLAIN2 DDX17 HMGB1 PLK1 RAE1 RPL6 BAIAP2 ZC3HAV1 DNAJB1 IMMT U2AF2 ENY2 FUBP1 COX5A HELZ RBM10 PCCA STAU2 KRT5 TECR KRT14 GAPDH PA2G4 PHB1 HSP90AA1 ALDH18A1 AMOT RTCA FARSA TIMM8B LRRC59 REEP4 PSMD3 HNRNPU PRDX2 RRBP1 RPS3 MTCH2 PHF6 IGF2BP1 RPL3 CLASP2 YWHAZ SDHB SLC25A3 DLAT BCLAF1 RUVBL1 PYCR1 UQCRB WASF1 IRS4 TOX4 PRPF19 NARS1 ALYREF SNRPD2 RPL10A GRSF1 DDX21 RPL35A HNRNPAB EIF4A1 MRPL11 RPL26 C19orf53 MRPL53 SAFB2 CELF1 CCT4 FKBP4 TUBB4B SART3 EEF1G RRP1B RPL31 OGDH PPIF TP53 RPL35 AHSG PDIA3 MBNL1 EFTUD2 MEPCE G3BP1 H1-0 PPP1CC NIPSNAP1 DNAJA2 P4HA1 H4C1 RPS13 SNRNP200 MAP4 RPL15 COX6B1 SMC3 DYNC1I2 RPS19 FKBP3 SAFB NTPCR RAVER1 AK2 RPL30 NDUFS1 SEC61B PCNA PARP1 CCT7 RPL18A RBM15 KHDRBS1 PTBP1 RBBP6 LDHB EIF3A NUP93 PNPT1 POLDIP3 HSPB1 SRSF2 GEMIN8 RPL32 RPL17 NOVA2 STRAP SRSF4 NME4 SERBP1 HNRNPLL CSRP2 INTS3 CCT6A ATP5F1B SFXN1 RPS10 DDX18 ZNF768 CCT3 RPL34 BOLA2 CC2D1A RIF1 HSPD1 STIP1 RPL24 PHF5A RPS26 LRPPRC SRSF10 LSM3 RPS2 LARP1 PRDX6 RPS28 ILF2 CEP170 SF3B5 FXR2 NDUFA5 TKT SRSF6 EEF1E1 SMCHD1 DDX39B RPL9 RPL26L1 FARSB ZC3H11A HNRNPA0 GPI CENPV PNN HNRNPA2B1 RPLP2 SMN1 RPS27A RPL39 CDK1 CSTF1 SOD1 PDHA1 NUFIP2 CDC73 PTBP3 KPNA2 CAND1 TUBB RPS25 HNRNPM RPS8 DPY30 COPB2 DDX5 RBM39 RBM26 RUVBL2 U2SURP LUC7L2 HNRNPH1 HELLS SAMHD1 RPL36AL TPI1 SRSF11 KRT1 DDX3X CSTF3 HNRNPA3 PSMC3 DARS2 HP1BP3 DRG1 TSLIG3B NCKAP1 TSLIG3A TRIR HNRNPUL2 RBM4 ABCF2 PHGDH H1-2 TBCA PRPF8 RAB7A CCNT1 SLC25A5 RAN LMNB2 ACADM FHL1 R3HDM1 RPLP1 SREK1 RPL29 ACACA PCBP1 ZC3H15 RBMX RPL23A CKB PTBP2 SNRPF RPS3A GCDH UBAP2L MTHFD1 RNPS1 RBM22 LSM2 DDX23 NUP153 SLC16A1 ACLY DNAJA1 NABP2 DDX50 PRPF40A FNBP4 TUBB2B HNRNPH2 THRAP3 MDH1 LSM1 SNRNP70 TIMM13 MYH9 ATAD3B RBM8A RPS23 EIF4A3 KRT10 ANKRD26 PRPF6 ACTG1 HADH PGAM5 KRT2 RBM27 RPS12 TMA7 LSM5 YBX1 TCERG1 COX4I1 ZC2HC1A ERH COPE TPT1 PUM1 MARCKSL1 SMC2 HNRNPD TRA2B PAICS NOP14 PPIA HSPA9 LMNA EZR CENPE TIAL1 EPRS1 RPS5 SNRNP40 PDIA6 BUD31 PIN4 RPL36 RPN2 EDF1 KPNB1 SSR4 DLD CDK13 ATP2A2 RPS6 CA2 DARS1 VDAC2 HNRNPDL IDH2 RPL10 EIF5A PUF60 POLR2E PYCR2 EIF2AK2 SUGT1 TBL2 RPL13A RHOA RPS29 GANAB INIP DDX46 ENAH CFL1 COX5B ATAD3A PABPC4 RPL19 SLC25A6 ECH1 PC SYNCRIP DNAJA3 RPS4X BUB3 SF3A1 CCT2 SAP18 PKM SNRPA1 PDHB SRSF9 CAPRIN1 AKAP1 TCP1 TRIM28 FXR1 CHCHD3 RPS14 PTMA LSM14B SRSF7 PPL TRIM25 HSPA1B SLC25A10 CHID1 EIF4H DIS3L2 HMGB2 KARS1 PHB2 SON RPS21 CYFIP1 VAPB ALDH1B1 HSPA8 PDS5A SNRPE TIA1 DHX15 ECI2 ARHGEF2 ACTA1 ACIN1 PLEKHA6 BRK1 VIM ZNF503 AP1B1 RPS9 MSH6 AIMP1 QKI RPL7A RPS16 FBL FUS G3BP2 RTRAF MRPL12 DIS3 CDK9 SLC3A2 TUBA1B RBM17 RPL27 SCAF1 EEF1A1 SMC4 HMGB3 SNRPG YWHAE FMR1 DDOST NUP98 SF1 XRCC6 ZC3H7B ILF3 HSPA5 EEF2 PPP1R10 MRPS22 PCBP2 U2AF1 SSBP1 NOP2 RPL37A COX6C KPRP EWSR1 LUC7L3 SUGP2 MIF STAU1 RPS24 MCM3 CKAP2 TAF15 GTPBP1 PCNP TCOF1 CPSF3 HRNR GEMIN2 SF3B3 HNRNPK PGK1 ATXN2 LSM12 PDHX RPS7 ZCCHC8 ABI1 PRP4K CANX RTCB PRRC2C SNRPD1 KRT6B FASN RPL14 SRSF1 NONO PATL1 CDKN2AIP DAZAP1 RPN1 DDX20 CPSF7 TNRC6A YWHAG RBM42 FTSJ3 RPL4 H3-3A BANF1 RPL5 GIGYF2 DLST SF3A3 EMD SEC61A2 SLIRP KPNA1 CCT8 TXN RPL38 LIN28B RPL21 ALDOA IGF2BP3 FAM120A LRRC40 RPL3L ELAVL1 XRCC5 MRPL1 RRP12 NDUFB10 ATP5PO DYNC1H1 GRWD1 YBX3 MRPL16 ATXN2L CCNB1 YWHAB PRKDC SND1 USP10 SNW1 NUP214 HNRNPL PGAM1 RPL18 TMED10 KRT9 CPSF6 CKAP5 DBT EEF1D PGRMC1 ATP5F1C RBM3 HNRNPUL1 MCRIP2 NDUFA8 XPO1 RBFOX2 SUCLG1 GTPBP4 LSM4 ATIC
Column: mmc2.xlsx-Students_T-test_i-LFQ-Unnamed_2
Caption: were unique to at least one of the three studied samples (Figure 4B and **Table S1**)  Table S1. Results from Shotgun Mass Spectrometry Analysis Using mRNA Biotinylated ProbesDetails the identified proteins, peptide numbers, principal-component analysis, clustered analysis, t test, and FDR correction for each independent replicate pulled down with the BOK-3’ UTR wild-type or URE-mutated RNA probes

Paper: PMC6260365
